Source: Rummagene, which extracts columns of genes from supplementary tables. Genes are given as human symbols even where the study used another organism, and not in the table's order.

Genes (8): MFAP2 APOC4 TNFRSF13B OR52E4 RAB40A OR4D6 HTR1B GDF2
Column: jclintranslres-4-122.nxml--Gene_symbol
Caption: the top individual genes that were altered in the RES intervention group of subjects (**Table 7**)  Postresveratrol selection of altered genes in subcutaneous adipose tissueRAB40AFAM230CMIR192APOC4MFAP2GDF2OR52E4OR4D6TNFRSF13BHTR1BLINC00982LINC01356

Paper: PMC6412609
